Paper: PMC9693019
Gene lists read by software from the paper's tables and supplementary files (Rummagene). Names were converted to human gene symbols, whatever the organism studied; row order is not kept.

Column: pharmaceuticals-15-01379.nxml--Node_1; pharmaceuticals-15-01379.nxml--Node_2; pharmaceuticals-15-01379.pdf-3-IL6; pharmaceuticals-15-01379.pdf-4-Node_1; pharmaceuticals-15-01379.pdf-4-Node_2
Caption: as a group. Therefore TNF-α and IL-6 were significantly linked to the overexpressed proteins. **Table 5**  Network interaction dataIL6TNFAHSGMT2ASOD2TMSB10MYL12B
Genes (7): AHSG, IL6, MT2A, MYL12B, SOD2, TMSB10, TNF

Column: pharmaceuticals-15-01379.pdf-3-symbols_arAeHliSsGte_d_in_D
Genes (6): AHSG, IL6, MT2A, MYL12B, SOD2, TMSB10
